Source: Rummagene, which extracts columns of genes from supplementary tables. Genes are given as human symbols even where the study used another organism, and not in the table's order.

Genes (11): GTF2IRD1 EXOSC4 GTF2IRD2B SMAD2 MAGEA10 UBC BRCA1 FBXW11 HDAC3 PIAS2 USF1
Column: 12864_2016_2801_MOESM5_ESM.xlsx-BioGRID_report-Official_Symbol_Interactor_A

Genes (10): OPN1LW GTF2IRD1 EZH2 FGF19 GSC CRX HOXC8 EPC1 NEDD8 SHROOM3
Column: 12864_2016_2801_MOESM5_ESM.xlsx-Metacore_report-Network_Object_TO

Paper: PMC4907016
